Gene lists read by software from the paper's tables and supplementary files (Rummagene). Names were converted to human gene symbols, whatever the organism studied; row order is not kept.

Genes (11): MT1G, MT4, MT1A, MT1B, MT3, MT1X, MT1E, MT1F, MT1H, MT2A, MT1M
Column: biology-10-00176.nxml--Protein
Caption: known as MT2A, MT3 and MT4 for a total of 11 functional MT isoforms (**Table 1**)  Human metallothionein (MT) protein sequencesMT1AMT1BMT1EMT1FMT1GMT1HMT1LMT1MMT1XMT2AMT3MT4

Paper: PMC7996892
